Paper: PMC12466718
Gene lists read by software from the paper's tables and supplementary files (Rummagene). Names were converted to human gene symbols, whatever the organism studied; row order is not kept.

Column: animals-15-02650.nxml-Table_2-Gene
Genes (6): CSTB FOSL1 GAL GAPDH TOB1 TRIB1

Column: animals-15-02650.nxml-Table_7-Gene_Name
Genes (9): CNN2 CSTB DGKH FOSL1 GAL GSTA3 PMP2 TOB1 TRIB1
